Source: Rummagene, which extracts columns of genes from supplementary tables. Genes are given as human symbols even where the study used another organism, and not in the table's order.

Genes (8): DORIP1, DDHD2, CDC16, PARD6B, SLC25A4, G3BP1, PPM1K, RSBN1
Column: main.nxml-Table_4-Target_genes; mmc1.docx-15-Unnamed_0; mmc1.docx-16-Target_genes

Genes (41): TPD52, UQCC6, PODXL, CDK6, EML5, ZDHHC23, NMT2, SEMA4F, ACVR2B, OTUD3, RALGPS2, DOCK3, RTTN, G3BP1, DORIP1, AIDA, BCL2, PTPN4, DNAJC24, ADAM22, HCFC2, ZC3H12B, E2F5, CNOT6L, PDE7A, MLLT3, CD47, RORA, TSLIG2, NAPEPLD, TAF4B, ADK, SLC12A2, MGAT4A, PTPRM, SLC4A5, NDC1, GOLPH3L, PARD6B, FRK, SMAD4
Column: mmc1.docx-4-Target_gene

Genes (41): SPRY1, SGPP1, OTUD7A, RGMB, PEX5L, CAMK4, RIC8B, FRMD5, ACBD3, POU2F1, SAMD12, MTUS1, MRPL3, UBP1, ADCY5, PAG1, THAP1, USP24, PLCG1, PRPF38B, ZNF304, MTMR9, BCL11B, ADAT2, PPP2R3A, ST8SIA3, PRKACB, SIDT1, CFAP418, SATB1, TNKS, TAF5, PLEKHH2, RARB, METAP1, FAM76A, SLC4A7, LMAN1, GPC6, RGS17, PARP15
Column: mmc1.docx-5-Target_gene

Genes (41): TNRC6B, AFF3, CNOT6, GLRA3, CLOCK, ZNF207, MFSD6, TMEM97, TFDP2, ADAM11, PGF, PLAG1, SOCS4, SLC23A3, NAA50, ESYT3, TBCK, DGKH, RWDD1, RALGDS, TBL1XR1, UHRF2, IPO11, IKZF1, LEF1, PGRMC2, CCNE2, FXYD2, TMEM255A, ZNF644, CR2, ARHGAP44, FOXP1, MMAB, TTC19, PDCD4, ASB1, RPS6KL1, TTPAL, SLC5A3, RGS7BP
Column: mmc1.docx-6-Target_gene

Genes (41): SIX3, GRHL2, IQGAP3, TM9SF3, RSPO4, ANK3, PEG10, DDX17, XPO5, PITPNC1, TOX, DCP1A, GPR12, GDAP1L1, ADD2, FRMD4A, WHAMM, TP73, B3GAT1, RELN, CAPN6, LRRC40, ZBTB20, HS2ST1, DSEL, ZNF275, PRRG3, GMFB, SMIM15, STX17, CNTD1, UBN2, GK5, POFUT4, CHMP7, TMEM126B, NETO1, KCTD16, LRRC7, RFX3, SEH1L
Column: mmc1.docx-7-Target_gene

Genes (41): SRR, MDM4, MAPT, KLC2, TFCP2L1, LIN54, COL12A1, ZFHX4, MPP2, CDC25A, TRIM13, GSG1, CHST12, SNTB2, SCN1A, MSL2, NUMBL, PPP4R2, FUT8, CERS4, LMTK3, KCNQ3, FBXO30, TMEFF1, MET, TCF12, BMP3, CNTNAP2, PAX5, MON2, MYRIP, CBFB, RNF34, MRPL52, DIXDC1, VWA5B2, CA7, TMEM25, GABRB1, F2RL2, GPR22
Column: mmc1.docx-8-Target_gene

Genes (41): DOK6, SAR1A, GABBR2, PPP1R16B, FOXP2, SVIP, FAM133A, POGZ, CSNK1G1, SPRN, STAC2, TSN, GRIN2B, SLC7A6, SCML2, FAM81A, RAP1GDS1, TANC2, PKIA, BNC2, RAB21, LGR4, TMEM200B, SEMA4C, WNT1, ZDHHC16, WTAP, GPR158, FBXO10, EEA1, POU3F3, LYSET, CACNA2D2, PDE7B, ATMIN, LHX2, LCMT2, B4GALT2, TMEM52B, DNAJC16, BCL9L
Column: mmc1.docx-9-Target_gene

Genes (41): MPPED2, IGFBP3, UCK2, HCN3, CREBRF, TRIM67, ARPP19, DMWD, GNAO1, LZTS3, YTHDC1, GPR85, NPNT, SBK1, ONECUT2, GAS1, ZDHHC17, RTN4RL1, SHISA7, SPRED1, SPTBN2, NEUROD2, PTCHD1, GPR26, COPS7B, HNRNPA1, ERN1, RIMS3, PNOC, ZMYM4, HOXA13, ATP1A2, FAM117B, ANK2, GPX8, ATXN7L1, KLHDC8A, AFF4, GREM2, TMEM134, WDR37
Column: mmc1.docx-10-Target_gene

Genes (13): ATXN7, MLEC, INHBB, GALNT10, ARID4B, SNX15, HDAC1, SLC7A2, CPLX2, ELL2, SATB2, KIAA1210, AMER2
Column: mmc1.docx-11-Target_gene

Genes (41): NR2C2, ERBB3, RSBN1, PTCHD4, UQCC1, TMSB15B, ZBTB10, PPM1K, TARDBP, CASK, CCSER2, TNIK, TBL1XR1, CCDC50, THAP6, DDHD2, ZFX, DNAJB4, ALG6, TNPO1, GLI3, NPAT, ESR1, MTMR9, SLC25A4, WNK3, DLG3, DDI2, CREBZF, NDC1, RORB, ARIH1, RNF144A, UHMK1, SOCS5, SRSF7, FBXL3, USP54, DTWD2, TNFAIP8, CDC16
Column: mmc1.docx-12-Target_gene

Genes (41): SKIC3, EMC2, CSGALNACT1, BHLHE41, SMG6, NAA50, FBXL2, DRC9, BTRC, SRR, PUM2, CYP20A1, GOSR1, COLEC10, ZBTB39, SEC63, MPHOSPH8, MLANA, RASSF8, GABPA, PAX8, CLOCK, CCND2, BACE2, SLC2A2, TRMT61B, TCERG1, CRIPTO, TMX3, ORMDL1, PERP, PAPPA2, TEAD1, ABCD3, IKZF2, KPNA1, POFUT4, DGKH, GOLGA1, FST, TCEAL8
Column: mmc1.docx-13-Target_gene

Genes (38): SHISA9, MIER1, ELL2, PHIP, KCNC2, SEZ6L2, RNF150, TMSB15B, NUFIP2, CCNG1, FAM135B, PPP1CB, DPYSL3, SCN2A, BTG1, MYPN, VLDLR, ATP2B2, KLF3, ATF2, GRSF1, ITIH5, CEP350, ABL2, ROBO1, LURAP1L, COL23A1, ITGA9, SIK2, FGB, RIMKLA, FOXD1, TIMM9, PTGIS, NSL1, ZDHHC9, ULK2, SLC11A2
Column: mmc1.docx-14-Target_gene

Paper: PMC12906215
